Gene lists read by software from the paper's tables and supplementary files (Rummagene). Names were converted to human gene symbols, whatever the organism studied; row order is not kept.

Genes (25): CCL7, CCL19, IL10, CCL2, TNFSF10, IFNG, MMP12, CXCL10, CCL3, LTA, IL15, FLT3LG, CCL4, CSF1, IL17C, IL6, IL27, TNF, CXCL8, CSF3, IL18, CXCL9, CCL8, TGFA, CCL11
Column: mmc1.docx-0-Protein

Paper: PMC13634109
